Paper: PMC7251106
Gene lists read by software from the paper's tables and supplementary files (Rummagene). Names were converted to human gene symbols, whatever the organism studied; row order is not kept.

Column: 42003_2020_987_MOESM6_ESM.xlsx-Sheet1-Unnamed_1
Caption: (Supplementary Fig. 6b). One of those is nestin, a type VI IF, which associates 2.**4**  Supplementary Data 4
Genes (25): ARPC3, ATP5F1A, ATP5F1B, ATP5F1C, HNRNPA0, HNRNPA2B1, HNRNPC, HNRNPK, HSPD1, ILF3, LSM4, MAGOHB, MRPL21, MRPL49, NES, PABPC1, PABPN1, RALY, RBM8A, RPL3, SNRPD2, SRSF1, SRSF7, TRA2A, TRA2B

Column: 42003_2020_987_MOESM5_ESM.xlsx-Sheet1-Unnamed_1
Caption: decreased association of cytoskeleton-linked proteins with VE-cadherin after silencing of LASSIE (Fig. 5a, Supplementary **3**)  Supplementary Data 3
Genes (36): AKAP8, ARHGAP23, ARVCF, ATP6V1E1, BAG3, CKAP2, CKAP2L, EPB41L3, FLOT2, FRMD4A, GTSE1, HSPA9, HTRA1, KEAP1, KIF20B, KIFC1, MAP1B, MAST4, NES, NHSL1, NUMA1, NUP35, PGAM5, PKP4, PLD1, POLDIP3, PUF60, RPL11, RPL18, SDCBP, SLC25A10, SLC25A5, SQOR, TRAIP, TUBB4B, VAMP5

Column: 42003_2020_987_MOESM7_ESM.xlsx-3c-Unnamed_1; 42003_2020_987_MOESM3_ESM.xlsx-Sheet1-Unnamed_1
Caption: data are deposited in the PRIDE archive under the accession numbers PXD018724, PXD018734, and PXD01872**5**  Supplementary Data 5
Genes (195): ACAD9, ACTG1, ANKRD31, ANXA2, ANXA5, AP3B1, AP3M1, ARF4, ARL6IP4, ARPC3, ATP1B3, ATP5F1A, ATP5F1B, ATP5F1C, ATP5F1D, ATP5F1E, BAG2, BANF1, BSG, BTBD9, C11orf98, C1QBP, CALR, CALU, CANX, CAPZA2, CAV1, CAVIN1, CAVIN2, CCT2, CCT8, CHCHD3, CHP1, CKAP4, CLTC, CNOT7, CNPY2, COL5A1, COPB1, COPG1, COPS3, CTSC, CTSD, DCD, DDX10, DYNC2H1, DYNLL1, DYNLT1, EEF1B2, EEF1D, EEF1G, EEF2, EFEMP1, EFTUD2, EIF2S1, EIF3L, EIF4A3, ELOC, ELP2, ENG, ENO1, EPB41L3, ERAP1, ERH, ESYT1, FLNA, FLOT1, GAPDH, GLB1, GOLT1B, H1-10, H1-2, H1-3, H1-4, H4C1, HACD3, HNRNPF, HSP90AA1, HSP90AB1, HSP90B1, HSPA5, HSPA8, HSPA9, HSPB1, HSPD1, ICAM2, INO80E, ITGA5, JUP, KPLCE, KPNA3, LAMP1, LGALS1, LMNA, LRPPRC, LYAR, MAGED2, MAGOH, MCCC2, MGST1, MLLT11, MRPS30, NAP1L1, NAP1L4, NCAPG, NDUFA5, NDUFB11, NDUFS2, NDUFS3, NES, NPC2, NSF, NUP88, NUTF2, PAFAH1B3, PAPSS1, PCCB, PCNA, PDIA3, PECAM1, PIP, PLAA, PLBD2, PML, POLDIP2, POR, PPP2R1A, PRDX3, PRKACA, PRKAR2A, PRKCSH, PRMT1, PRP4K, PSMD1, PSMD12, PSMD5, PSME3, RAB14, RAB5C, RCN1, RCN3, RHBDD2, RHOB, RNH1, RNPS1, RPL19, RPL22, RPL23A, RPL29, RPL36A, RPL37A, RPL6, RPS10, RPSA, RUVBL1, RUVBL2, SART1, SCNN1D, SDF4, SEC13, SF3A3, SKIC8, SLC25A1, SLC3A2, SRP14, SRP72, SRP9, SRRM1, SRRM2, SRSF11, SSBP1, SSR1, SSR4, SSRP1, STOM, STOML2, SURF4, TCOF1, TGM2, THUMPD2, TMED10, TMED2, TOMM22, TOP1, TOR1A, TPT1, TRAM1, TRMT112, UBA1, UBE2G2, UNC45A, VCP, VPS35, WDR1, YWHAQ

Column: 42003_2020_987_MOESM7_ESM.xlsx-5a-VE-cadherin_associated_proteins_in_the_absence_of_LASSIE_identified_by_Mass_spectrometry
Caption: data are deposited in the PRIDE archive under the accession numbers PXD018724, PXD018734, and PXD01872**5**  Supplementary Data 5
Genes (283): A1BG, A2M, ABCA13, ACACA, AFM, AGK, AHCY, AHCYL1, AHCYL2, AHSG, AKAP8, AMBP, ANXA1, ANXA2, APCS, APOA1, APOA2, APOB, ARG1, ARGLU1, ARHGAP21, ARHGAP23, ARL6IP4, ARVCF, ATAD3A, ATAD3B, ATP5F1A, ATP5F1B, ATP5F1C, ATP6V0D1, ATP6V1A, ATP6V1B2, ATP6V1E1, AUTS2, AZGP1, BAG3, BCAP31, BSG, C19orf53, C1QC, C3, CABLES2, CARD6, CASP14, CAT, CAVIN1, CCDC88A, CD59, CDH5, CFB, CFH, CKAP2, CKAP2L, CKAP4, COBLL1, COL8A1, COX5A, COX5B, CP, CPT1A, CSTA, CTNNA1, CTNNA2, CTNNB1, CTNND1, CTSV, DCAF13, DCD, DDX3X, DDX41, DDX46, DMBT1, DNAJA1, DNAJB6, DNAJC12, DSC1, DSG1, DSP, DST, EIF2S1, ELOC, EMD, EPB41L3, F2, FLOT1, FLOT2, FN1, FRMD4A, FRMD8, G6PD, GAPDH, GAS2L3, GC, GOLGA4, GRAMD1A, GRN, GSDMA, GTSE1, H1-4, H1-5, H3-7, H4C1, HGS, HMGA1, HNRNPA2B1, HNRNPC, HNRNPU, HPX, HRG, HSPA5, HSPA8, HSPA9, HSPB1, HSPD1, HTRA1, IGFALS, ITGB1, ITIH1, ITIH2, JMJD1C, JUP, KEAP1, KIF20B, KIFC1, KLK7, KNG1, KPRP, KRT18, LAMB1, LAMTOR1, LAMTOR2, LAMTOR3, LAMTOR4, LAMTOR5, LGALS1, LIN54, LMNA, LRG1, LRRC59, LSG1, LTF, LUC7L2, LYZ, MAP1A, MAP1B, MAP2, MAP4, MAP7D1, MAST2, MAST3, MAST4, MCAM, MMRN1, MRPL30, MYCT1, NAV1, NCCRP1, NEK3, NELFE, NES, NEU1, NHSL1, NHSL2, NONO, NPM1, NUCLEOLIN, NUMA1, NUP35, ORM1, ORM2, PANK4, PCBP1, PCMT1, PFN1, PGAM5, PHB2, PKP4, PLD1, PLEC, PLG, POLDIP3, PPFIBP2, PPP1R12A, PRSS3, PSEN1, PSMA5, PSMA6, PTMA, PUF60, RAB11FIP5, RBM33, RBM39, RBP4, RHBDF1, RHBDF2, RITA1, RP9, RPL11, RPL13, RPL14, RPL15, RPL18, RPL18A, RPL19, RPL21, RPL22, RPL23, RPL23A, RPL24, RPL27, RPL27A, RPL28, RPL29, RPL3, RPL30, RPL31, RPL32, RPL35A, RPL37A, RPL38, RPL4, RPL6, RPL7, RPL7A, RPL8, RPLP1, RPS11, RPS14, RPS18, RPS19, RPS23, RPS3A, RPS6, RPS8, RPSA, RTN4, S100A6, S100A8, S100A9, SBSN, SDCBP, SDF4, SEC22B, SERBP1, SERPINA1, SFPQ, SLC25A1, SLC25A10, SLC25A11, SLC25A3, SLC25A5, SMC2, SMTN, SNAP23, SNX12, SQOR, STAM, STOM, SUB1, SUN2, TAGLN2, TBC1D5, TCIRG1, TF, TIMM29, TIMM50, TIMM9, TMTC3, TPX2, TRA2B, TRAIP, TTR, TUBB, TUBB4B, TUBB6, TUBB8, USP31, VAMP5, VIM, YWHAG, YWHAQ, YWHAZ, ZCCHC17

Column: 42003_2020_987_MOESM7_ESM.xlsx-S6b-Overlap_of_proteins_identified_by_LASSIE-AS_purification_and_proteins_that_display_altered_interactioin_with_VE-cadherin_in_the_absence_of_LASSIE; 42003_2020_987_MOESM7_ESM.xlsx-S6b-Unnamed_3
Caption: data are deposited in the PRIDE archive under the accession numbers PXD018724, PXD018734, and PXD01872**5**  Supplementary Data 5
Genes (194): ACAD9, ACTG1, ANKRD31, ANXA5, AP3B1, AP3M1, ARF4, ARL6IP4, ARPC3, ATP1B3, ATP5F1A, ATP5F1B, ATP5F1C, ATP5F1D, BAG2, BANF1, BSG, BTBD9, C11orf98, C1QBP, CALR, CALU, CANX, CAPZA2, CAV1, CAVIN1, CAVIN2, CCT2, CCT8, CHCHD3, CHP1, CKAP4, CLTC, CNOT7, CNPY2, COL5A1, COPB1, COPG1, COPS3, CTSB, CTSC, CTSD, DCD, DDX10, DPYSL3, DYNC2H1, DYNLL1, DYNLT1, EEF1B2, EEF1D, EEF1G, EEF2, EFEMP1, EFTUD2, EIF2S1, EIF3L, EIF4A3, ELOC, ELP2, ENG, ENO1, EPB41L3, ERAP1, ERH, ESYT1, FLNA, FLOT1, GAPDH, GOLT1B, GRWD1, H1-10, H1-2, H1-3, H1-4, H4C1, HACD3, HNRNPF, HSP90AA1, HSP90AB1, HSP90B1, HSPA5, HSPA8, HSPA9, HSPB1, HSPD1, ICAM2, INO80E, ITGA5, JUP, KPLCE, KPNA3, LAMP1, LGALS1, LMNA, LPCAT2, LRPPRC, LYAR, MAGED2, MCCC2, MGST1, MLLT11, MRPS30, NAP1L1, NAP1L4, NCAPG, NDUFA5, NDUFB11, NDUFS2, NDUFS3, NES, NPC2, NSF, NUP88, NUTF2, OGDH, PAFAH1B3, PAPSS1, PCCB, PCNA, PDIA3, PECAM1, PIP, PLAA, PLBD2, PML, POLDIP2, POR, PPP2R1A, PRDX3, PRKAR2A, PRKCSH, PRMT1, PRP4K, PSMD1, PSMD11, PSMD12, PSMD5, PSME3, RAB14, RAB5C, RCN1, RCN3, RHOB, RNH1, RNPS1, RPL19, RPL22, RPL23A, RPL29, RPL37A, RPL6, RPN1, RPSA, RUVBL1, RUVBL2, SART1, SCNN1D, SDF4, SEC13, SF3A3, SKIC8, SLC25A1, SLC3A2, SRP14, SRP72, SRP9, SRRM1, SRRM2, SRSF11, SSBP1, SSR1, SSR4, SSRP1, STOM, STOML2, SURF4, TCOF1, TGM2, THUMPD2, TMED10, TMED2, TOMM22, TOP1, TOR1A, TPT1, TRAM1, TRMT112, UBA1, UBE2G2, UNC45A, VCP, VPS35, WDR1, YWHAQ

Column: 42003_2020_987_MOESM7_ESM.xlsx-S6b-Unnamed_1; 42003_2020_987_MOESM7_ESM.xlsx-S6b-Unnamed_4
Caption: data are deposited in the PRIDE archive under the accession numbers PXD018724, PXD018734, and PXD01872**5**  Supplementary Data 5
Genes (41): ABCA13, AKAP8, ARHGAP23, ARVCF, ATP6V1E1, BAG3, CKAP2, CKAP2L, COBLL1, EPB41L3, FLOT2, FRMD4A, GTSE1, HSPA9, HTRA1, KEAP1, KIF20B, KIFC1, MAP1B, MAST4, MMRN1, NES, NHSL1, NUMA1, NUP35, PGAM5, PKP4, PLD1, POLDIP3, PUF60, RPL11, RPL18, SDCBP, SLC25A10, SLC25A5, SQOR, TPX2, TRAIP, TUBB4B, USP31, VAMP5

Column: 42003_2020_987_MOESM7_ESM.xlsx-S6d-LASSIE-AS_purified_proteins_identified_by_Mass_spectrometry_of_control_and_LASSIE_silenced_cells
Caption: data are deposited in the PRIDE archive under the accession numbers PXD018724, PXD018734, and PXD01872**5**  Supplementary Data 5
Genes (252): ACLY, ACTG1, ACTL6A, AK1, AK2, AK3, AKAP12, ALDOA, ALDOC, ANXA2, AP3B1, ARPC3, ATIC, ATP5F1A, ATP5F1B, ATP5F1C, ATP5F1D, BANF1, BASP1, BLVRB, C1QBP, CAB39, CALD1, CALR, CAPZA1, CAPZB, CAVIN1, CAVIN2, CBR1, CCT2, CCT3, CCT4, CCT5, CCT6A, CCT7, CCT8, CDV3, CHTOP, CIRBP, CNBP, CNPY2, CS, CSDE1, DAZAP1, DIS3, DIS3L2, DYNC1I2, EEF1B2, EEF2, EFTUD2, EIF2S1, EIF3E, EIF3F, EIF3I, EIF3K, EIF3L, EIF3M, EIF4A3, EIF4H, EIF6, ELOB, ELOC, ERH, FCRLA, FUBP1, FUBP3, G3BP2, GANAB, GAPDH, GGH, GTF2E1, H1-10, H1-2, H1-5, H4C1, HDLBP, HNRNPA0, HNRNPA2B1, HNRNPA3, HNRNPAB, HNRNPC, HNRNPD, HNRNPH1, HNRNPK, HNRNPL, HNRNPM, HNRNPR, HSP90AB1, HSP90B1, HSPA5, HSPA8, HSPA9, HSPB1, HSPD1, IGF2BP1, IGF2BP3, IGFBP7, ILF3, IMPDH2, INO80E, KCTD12, KHDRBS1, KHSRP, LDHA, LDHB, LRRFIP1, LSM3, LSM4, LSM5, LSM8, MAGOHB, MARCKS, MARCKSL1, MBNL1, MCCC2, MDH2, MOV10, MRPL15, MRPL21, MRPL43, MRPL49, MRPL50, MYH9, MYL6, MYL9, NACA, NES, NIBAN2, NPM1, NUCLEOLIN, PABPC1, PABPC4, PABPN1, PAFAH1B1, PAFAH1B2, PAICS, PCBP1, PCCB, PCNA, PDCL3, PDE12, PGD, PGK1, PKM, PNN, POLR2H, PPIL1, PRDX1, PRDX3, PRKCSH, PRSS3, PSME3, PSMG1, PTBP1, PUF60, PURB, PWP1, RALY, RBBP4, RBM3, RBM8A, RCN1, RNPS1, RPA1, RPA2, RPA3, RPL10A, RPL11, RPL13, RPL14, RPL15, RPL18, RPL18A, RPL19, RPL22, RPL23A, RPL24, RPL27, RPL29, RPL3, RPL30, RPL31, RPL34, RPL35A, RPL36, RPL4, RPL6, RPL7A, RPL8, RPLP1, RPLP2, RPP30, RPS12, RPS16, RPS18, RPS24, RPS28, RPS6, RPS8, RUVBL1, RUVBL2, S100A6, SEC13, SF1, SF3A3, SF3B4, SFPQ, SHFL, SND1, SNRPA, SNRPD2, SNRPD3, SNRPE, SPTAN1, SPTBN1, SRP14, SRRM2, SRSF1, SRSF3, SRSF6, SRSF7, SRSF9, SSB, SSBP1, SSRP1, STAU1, STRAP, SWAP70, SYNCRIP, TARS1, TCOF1, TCP1, TGM2, THUMPD2, TIA1, TPM1, TPM4, TPR, TRA2A, TRA2B, TUBB, USP34, UTS2, VAT1, VIM, VPS11, VWF, WDR64, XTBD1, YBX1, YBX3, ZC3HAV1
